Gene lists read by software from the paper's tables and supplementary files (Rummagene). Names were converted to human gene symbols, whatever the organism studied; row order is not kept.

Genes (21): CDH13 CEL CYP1B1 GIPC1 ID1 LGALS8 LPXN NOS3 NR4A1 PIK3CA PLXND1 PRKX PRSS3 PXN RAB13 S100A12 S100A9 S100P SOX18 STAT1 VEGFA
Column: Supplementary_Data.pdf-7-Gene2

Genes (18): ABL1 CDH13 CEL CORO1B EGR3 GIPC1 MYH9 NELL1 NOS3 NR4A1 PIK3CA PRKX PXN S100A9 S100P SOX18 STAT1 TNFSF12
Column: Supplementary_Data.pdf-8-CYP1B1

Paper: PMC11862799
